Paper: PMC10053618 (part 6 of 10)
Gene lists read by software from the paper's tables and supplementary files (Rummagene). Names were converted to human gene symbols, whatever the organism studied; row order is not kept.

Column: 13073_2023_1169_MOESM3_ESM.xlsx-Table_S25-Unnamed_4
Genes (124): ABI3, ABTB3, ADD2, ADK, AMBRA1, AP1M2, APOBEC2, ARHGEF3, AVIL, B3GNT9, BATF, C1QTNF9, CACNA2D1, CBX3, CCDC142, CCDC28A, CCDC8, CCL28, CD101, CD207, CDC25B, CDH23, CDIP1, CDV3, CILP, CLEC4F, CMTM2, COX6A2, CXCR1, CYP1A1, CYSLTR2, CYTL1, DMRT3, DUSP26, DUSP7, EIF2B1, ELOVL2, ENO3, ETF1, FAM110D, FAM167B, FAM204A, FAM43A, FIGNL2, FOXS1, GABPA, GKAP1, GLCCI1, GPR15, H2AX, HJV, HOXC10, IRX2, ISLR2, ITGA5, ITGB6, KCNJ12, KIF18B, KLF16, KLHL12, LRRC41, LTC4S, MAN1A2, MAP3K7, MAPK8IP2, MEFV, METTL5, MPZL2, MRGBP, MTIF3, MYORG, MYPN, NAGS, NFE2, NOAZFP, NUDT15, OCA2, OSGIN2, PEAK3, PFKFB4, PHOSPHO2, PNLDC1, PPP1R10, PPP2R5A, PRKCQ, PTGIR, PTGS1, RARG, RIPOR2, RMDN1, RPL22L1, RTL10, S1PR4, SBK1, SCARB1, SH2B2, SIGLEC5, SIM2, SLC14A1, SLC47A1, SMYD1, SPINDOC, SPINT1, SRL, SSB, STING1, STXBP3, STYXL2, SUCLG1, TBXA2R, TCTA, TEX14, TMEM88, TRIM54, TUBA4A, UTP14C, VAX2, VSTM2L, WBP4, ZDHHC16, ZFPM1, ZFR, ZNF25, ZNF676

Column: 13073_2023_1169_MOESM3_ESM.xlsx-Table_S26-Unnamed_3
Genes (2448): AAAS, AADAT, AAK1, AARS2, AASDH, ABCA7, ABCB11, ABCB9, ABCE1, ABCG2, ABHD17A, ABHD17B, ABRA, ABRAXAS2, ABTB3, ACADVL, ACAN, ACAP1, ACAP2, ACAP3, ACBD3, ACBD4, ACIN1, ACLY, ACO2, ACSF3, ACTA1, ACTC1, ACTG1, ACTMAP, ACTN2, ACTR10, ACTR2, ACTRT3, ACVR2A, ADA, ADAM17, ADAMTS13, ADAMTS14, ADAP2, ADAT3, ADCK1, ADCY2, ADGRE3, ADGRL1, ADGRL3, ADK, ADPRH, ADRA1A, ADRA2A, ADRM1, ADSS1, ADTRP, AFG2A, AFMID, AGAP3, AGBL1, AGGF1, AGO2, AGPAT2, AGPAT5, AGPS, AJM1, AK4, AK9, AKAP8, AKAP9, AKT2, AKT3, AKTIP, ALAD, ALDH18A1, ALDH3A2, ALOX15, ALPK3, ALPL, ALS2, AMBRA1, AMD1, AMDHD2, AMER2, AMIGO2, AMMECR1L, AMPD1, AMPH, AMY2B, AMZ2, ANAPC1, ANAPC2, ANAPC7, ANGEL2, ANKEF1, ANKIB1, ANKRD11, ANKRD12, ANKRD2, ANKRD33B, ANKRD36, ANKRD36C, ANKRD46, ANKRD54, ANKRD9, ANKS1B, ANKUB1, ANLN, ANO8, ANP32A, ANTKMT, ANXA11, AOX1, AP1G1, AP1M2, AP1S3, AP3D1, AP5S1, APBA1, APBA2, APBA3, APCDD1L, APEX1, APH1B, APLF, APOBEC2, APPBP2, APPL1, APPL2, AQR, ARCN1, AREL1, ARF6, ARFGAP3, ARGLU1, ARHGAP12, ARHGAP24, ARHGAP26, ARHGAP32, ARHGEF1, ARHGEF18, ARHGEF40, ARID2, ARID3A, ARID5B, ARIH1, ARL2BP, ARL4C, ARL6IP1, ARMC8, ARMH3, ARNT, ARNT2, ARPP19, ARPP21, ARRDC2, ARRDC5, ARSA, ARSG, ASB10, ASB15, ASB3, ASB5, ASB7, ASCC1, ASF1A, ASIC3, ASL, ASPRV1, ASPSCR1, ATAD2B, ATAD3A, ATF1, ATF2, ATF4, ATF6B, ATF7IP, ATF7IP2, ATG10, ATG14, ATG4D, ATL1, ATL2, ATL3, ATM, ATN1, ATP1A2, ATP2A1, ATP2A3, ATP5F1B, ATP5F1D, ATP6V0A2, ATP6V1B2, ATP9B, ATXN10, ATXN2, ATXN3, ATXN7L3B, AUH, AVIL, AVL9, AVPI1, AZIN1, B3GALNT1, B3GALT9, B3GAT3, B3GNT5, B4GALNT2, B4GALT6, BACH1, BAG5, BAIAP2L2, BARD1, BASP1, BAX, BBLN, BBS9, BCAS3, BCAS4, BCDIN3D, BCHE, BCKDHA, BCKDK, BCL2L2, BCR, BEAN1, BEST1, BEST3, BFAR, BICD2, BIN1, BIRC6, BLCAP, BLM, BLOC1S1, BLZF1, BMP2, BMP3, BMPR1A, BNC1, BNC2, BNIP2, BNIPL, BOD1L1, BOLA2, BOLA2-SMG1P6, BOP1, BRAF, BRAT1, BRD7, BRPF3, BRWD1, BSDC1, BTBD10, BTBD2, BTBD6, BTBD7, BTBD9, BTC, BTN3A1, BTRC, BUD23, BZW1, BZW2, C10orf71, C11orf68, C12orf43, C19orf25, C19orf53, C1QTNF1, C1QTNF9, C1orf74, C20orf96, C2orf42, C3orf70, C4orf33, C4orf54, C5, C5orf22, CA11, CAB39L, CABLES2, CABP1, CACNA1A, CACNA1S, CACNA2D1, CACNA2D3, CACNB3, CACNG1, CACNG6, CACTIN, CADPS, CALCOCO1, CAMK2A, CAMK2B, CAMK2D, CAMK4, CAMTA1, CAMTA2, CANX, CAP2, CAPN15, CAPN3, CAPS, CAPZA2, CARF, CASP10, CASP3, CASP5, CASP7, CASQ1, CATSPERB, CAVIN4, CBFA2T3, CBFB, CBLL1, CBLN4, CBX5, CBX6, CBX7, CC2D1A, CCBE1, CCDC102A, CCDC106, CCDC112, CCDC117, CCDC124, CCDC125, CCDC137, CCDC152, CCDC157, CCDC192, CCDC28A, CCDC3, CCDC62, CCDC66, CCDC7, CCDC71, CCDC85A, CCDC86, CCL28, CCND1, CCNL1, CCNT1, CCNY, CCRL2, CCSAP, CCSER1, CD101, CD109, CD1A, CD1D, CD200R1, CD207, CD226, CD320, CD38, CD44, CD6, CD9, CDC14A, CDC26, CDC27, CDC37, CDC37L1, CDC42, CDC42SE2, CDC73, CDH12, CDH23, CDH4, CDK10, CDK13, CDK14, CDK17, CDK18, CDK2AP2, CDK5RAP3, CDKAL1, CDR2L, CDV3, CDYL, CEBPD, CEBPG, CEBPZOS, CECR2, CENPH, CENPV, CEP131, CEP192, CEP85, CEP85L, CERS2, CES4A, CFAP161, CFAP298, CFAP97, CGAS, CGGBP1, CHAF1A, CHAMP1, CHCHD10, CHCHD3, CHD3, CHD6, CHD9, CHERP, CHKB, CHN1, CIAO1, CIC, CIDEB, CILP, CIROZ, CIRSR, CISH, CIZ1, CKM, CLASP1, CLASRP, CLBA1, CLC, CLDND1, CLEC18A, CLEC2L, CLEC4D, CLEC4F, CLGN, CLHC1, CLIC6, CLIP4, CLNS1A, CLP1, CLPP, CLPTM1, CLTB, CLUH, CLYBL, CMTR2, CMYA5, CNOT1, CNOT3, CNOT4, CNOT6L, CNOT7, CNOT9, CNTNAP2, CNTROB, COA8, COASY, COBL, COCH, COG5, COG8, COL4A3, COL4A4, COL8A1, COLGALT1, COP1, COPE, COPS3, COPS5, COPS7A, COQ4, COQ8A, COQ9, CORIN, COX18, COX6A2, COX7A1, CPAMD8, CPD, CPEB4, CPNE3, CPSF1, CPSF6, CPXM1, CRACR2B, CRBN, CREB1, CRELD2, CRKL, CRLF3, CRTC1, CRTC2, CRY2, CRYBG3, CRYZL1, CSE1L, CSKMT, CSNK1E, CSNK1G2, CSRNP1, CSRP1, CSRP2, CSRP3, CSTA, CSTF1, CSTF3, CTBP1, CTDP1, CTDSPL, CTDSPL2, CTIF, CTU2, CUEDC2, CUTC, CUX1, CWF19L1, CX3CR1, CXCL14, CXXC1, CYP1A1, CYP27C1, CYP2R1, CYP4Z1, CYTH3, CYTL1, DAPK2, DAZAP1, DBNDD1, DBP, DCAF1, DCAF13, DCAF15, DCAF17, DCAF7, DCAF8, DCK, DCP2, DCPS, DCTD, DCTN1, DCTN4, DCUN1D4, DDA1, DDB1, DDX17, DDX20, DDX27, DDX43, DDX47, DDX49, DDX5, DDX51, DDX6, DEAF1, DECR2, DENND1B, DENND4A, DENND6A, DENND6B, DEPDC1B, DEPDC5, DEPP1, DERA, DES, DESI2, DFFA, DGCR6, DGCR8, DGKD, DGKZ, DGLUCY, DHCR7, DHFR, DHRS11, DHRS7C, DHRS9, DHX34, DHX35, DIABLO, DIMT1, DIPK2A, DIS3L, DLAT, DMAC2, DMAP1, DMRTA1, DNAJB14, DNAJC16, DNAJC24, DNAJC28, DNAJC30, DNAJC4, DNAJC6, DNASE1, DNM2, DNMBP, DPH7, DPP4, DPP6, DPP7, DPP8, DPP9, DPT, DPY19L1, DPYD, DPYSL2, DRAP1, DSC1, DTL, DTWD2, DTX1, DUOX1, DUS1L, DUSP10, DUSP26, DUSP6, DVL1, DVL3, DYM, DYNC1I2, DYRK1B, DZANK1, E2F7, E2F8, ECH1, EDEM1, EDF1, EDN3, EEF1A2, EEFSEC, EFR3A, EFR3B, EGFL7, EGFL8, EGLN2, EGLN3, EHBP1, EHMT2, EIF2S1, EIF4E, EIF4E3, EIF4G1, EIF5A2, ELF1, ELK4, ELMO2, ELMOD3, ELOVL2, ELOVL6, EMC10, EML1, EML2, EML3, EMSY, ENHO, ENKUR, ENO3, ENOSF1, ENPP5, ENTPD4, ENTPD7, ENTR1, ENTREP1, ENTREP3, ENY2, EP400, EPHA4, EPHA5, EPHB6, EPM2A, EPM2AIP1, EPN1, EPS15, ERBB4, ERBIN, ERCC6, ERLIN2, ERRFI1, ERVK3-1, ESCO2, ESRRA, ESS2, ETAA1, ETNK1, ETNK2, ETV3, EVI5L, EVL, EXOC4, EXOC5, EXOC6, EXOC6B, EXOSC7, EXT2, EYA3, F5, FAAH, FAAP20, FAM114A2, FAM120B, FAM135A, FAM13B, FAM169A, FAM171A2, FAM174C, FAM193B, FAM217B, FAM219B, FAM228A, FAM229A, FAM234A, FAM240C, FAM32A, FAM91A1, FANCL, FAR1, FAR2, FASN, FAT3, FAXC, FBF1, FBH1, FBLIM1, FBP2, FBRS, FBRSL1, FBXL15, FBXL18, FBXL19, FBXL4, FBXO10, FBXO3, FBXO30, FBXO34, FBXO40, FBXO42, FBXO45, FBXW11, FBXW5, FBXW7, FCHSD2, FEM1B, FEM1C, FERRY3, FGF1, FGF10, FGFR2, FGGY, FIP1L1, FIRRM, FITM1, FKBP2, FKBP5, FLII, FLRT3, FLT3LG, FLVCR1, FLVCR2, FLYWCH1, FLYWCH2, FMO2, FNBP1, FOSB, FOXD1, FOXD2, FOXK1, FOXN2, FOXO3B, FRS2, FRYL, FSD2, FSIP1, FUS, FYCO1, FYTTD1, FZD6, FZD7, G2E3, G3BP1, GAA, GAB2, GAK, GALNS, GALNT14, GALNT2, GALNT7, GAMT, GAN, GAPVD1, GAS2L1, GATAD2A, GATD1, GCNT4, GDAP2, GDPD5, GFI1, GFRA3, GGA1, GHDC, GID8, GIGYF1, GINS2, GINS3, GIPC3, GJD3, GLB1L, GLCCI1, GLI4, GLIPR2, GLIS2, GLTP, GLYCTK, GMFB, GMPR2, GMPS, GNA13, GNA14, GNB4, GNG2, GNG7, GNPTG, GOLGA4, GOLGA6L9, GOLGA7, GOLGA7B, GOLGA8B, GOLPH3L, GON4L, GORASP1, GOSR1, GOSR2, GPAA1, GPATCH2L, GPLD1, GPN2, GPR12, GPR15, GPR153, GPR27, GPR68, GPRIN1, GPS1, GRAMD4, GRB14, GRIN2A, GRIN3A, GRK3, GSE1, GSG1, GSKIP, GSTK1, GSTZ1, GTF2A1, GTF2E1, GTF2F1, GTF3C4, GTF3C5, GTSE1, GULP1, GYS1, H1-4, H1-5, H2AC20, H2AC21, H2AC6, H2BC10, H2BC11, H2BC15, H2BC17, H2BC18, H2BC21, H2BC4, H2BC5, H2BC9, H3C2, H4C13, H4C14, H4C3, H4C8, HACD2, HAL, HAS2, HAUS2, HAUS5, HBG2, HCFC2, HCN1, HCN3, HDAC5, HDGFL2, HECTD1, HECTD3, HEMGN, HENMT1, HERC3, HES1, HES4, HHATL, HHEX, HIGD2A, HIPK3, HIVEP3, HJV, HLA-G, HMBOX1, HMG20A, HMG20B, HMGCLL1, HMGCR, HMGN3, HMMR, HNRNPA1L3, HNRNPF, HNRNPH1, HOMEZ, HOOK2, HOOK3, HOXA11, HOXB8, HPS3, HPS6, HR, HS6ST3, HSD17B1, HSF1, HSPA12B, HSPA4L, HSPBP1, HVCN1, HYI, HYLS1, HYPK, IARS2, IBA57, IBTK, ICA1L, IDE, IDH3B, IDI2, IDNK, IDUA, IER5, IFT56, IFT88, IGFBP3, IGFBP6, IKZF5, IL10RA, IL27RA, IL5RA, IL6, ILF3, ILRUN, IMPA2, INF2, INIP, INO80D, INO80E, INPP4B, INPPL1, INTS1, INTS11, INTS14, INTS2, INTS4, INTS6, IP6K3, IPO11, IPO8, IQCC, IQSEC1, IREB2, IRF2, IRF2BP2, IRF3, IRF4, IRF7, IRS1, IRS2, IRX2, ISCU, ISOC2, ITCH, ITGA4, ITGA5, ITGB6, ITPA, ITPK1, ITPKC, ITSN1, IWS1, JAG2, JAK2, JMJD7-PLA2G4B, JMJD8, JOSD2, JPH1, JPH2, JUND, KANK1, KANK3, KANK4, KANSL1L, KAT2A, KAT7, KAT8, KATNAL1, KBTBD12, KBTBD6, KCNA2, KCNA4, KCNA7, KCNC3, KCND3, KCNIP3, KCNJ16, KCNK2, KDM4C, KDM5A, KDM8, KHSRP, KIAA0513, KIF18B, KIF19, KIF1C, KIF26B, KIF2A, KIF3B, KIF5B, KIFAP3, KIFBP, KIFC1, KIFC2, KIRREL1, KLC4, KLF13, KLF14, KLF2, KLF9, KLHDC1, KLHL11, KLHL17, KLHL28, KLHL29, KLHL30, KLHL38, KLHL40, KLHL41, KLHL42, KLHL8, KLHL9, KLKB1, KLRC4, KLRD1, KMT2B, KPNA1, KPNA2, KPNA4, KTN1, KXD1, L3MBTL3, LAIR1, LAMB3, LAMTOR5, LARP1, LARP1B, LARP4, LARS1, LATS1, LCMT2, LCN10, LDAF1, LDB3, LEMD2, LHFPL6, LIAS, LIFR, LIMA1, LIME1, LIN54, LIN7A, LLGL2, LMBR1, LMF2, LMNB2, LMO7, LMOD2, LMOD3, LOC112694756, LOC728392, LONP1, LONRF2, LPCAT2, LPGAT1, LRBA, LRCH3, LRFN1, LRIG1, LRP1B, LRRC14, LRRC14B, LRRC20, LRRC36, LRRC37A, LRRC37A2, LRRC45, LRRC61, LRRC69, LRRC8B, LRRCC1, LRRK2, LRRN4CL, LRRTM4, LSM14B, LTB4R2, LUC7L, LVRN, LY6G5B, LYN, LYRM7, LYSMD3, MAB21L3, MACROH2A2, MAD2L1, MADCAM1, MAEA, MAGEF1, MAK16, MALRD1, MAMDC4, MAN1A2, MAN2B2, MAP2K2, MAP2K4, MAP2K7, MAP3K10, MAP3K11, MAP7D1, MAPK1, MAPK4, MAPK8, MAPK8IP2, MAPK9, MARCHF6, MARCKS, MARK4, MARS2, MARVELD2, MAT2A, MATCAP1, MATCAP2, MAVS, MB, MBD3, MBNL1, MC1R, MCCC1, MCMBP, MCRIP2, MCRS1, MDC1, MDH2, MDM4, ME2, MEAF6, MECR, MED13, MED15, MED17, MED21, MED23, MED25, MED26, MED29, MEDAG, MEGF6, MEN1, MESP1, METTL15, METTL18, METTL25, METTL2B, MEX3C, MFAP3, MFNG, MFSD12, MFSD2A, MFSD8, MGA, MGAT4A, MGAT4C, MGAT5, MIA2, MIB1, MIB2, MICALL1, MICOS13, MICU2, MIER1, MIER3, MIGA1, MIIP, MINDY1, MINK1, MIOS, MKLN1, MLC1, MLH3, MLIP, MLLT1, MLLT10, MLLT3, MLLT6, MLST8, MLXIP, MMACHC, MMP24OS, MMP8, MMS22L, MNT, MOB1A, MOCOS, MOCS3, MOGS, MORC3, MORF4L1, MORN3, MORN4, MPHOSPH10, MPHOSPH8, MPRIP, MPV17, MPZL2, MRC2, MRE11, MRI1, MRLN, MRO, MROH1, MROH6, MRPL12, MRPL16, MRPL38, MRPL41, MRPL55, MRPL58, MRPS11, MRPS12, MRPS5, MRPS9, MRTFB, MRTO4, MSANTD3, MSH6, MSL2, MT1A, MT1X, MTA1, MTAP, MTF2, MTG2, MTHFD2, MTHFD2L, MTIF2, MTMR9, MTTP, MVB12A, MVD, MVK, MYADML2, MYBPC1, MYBPC2, MYCN, MYF6, MYH2, MYH6, MYH7, MYL1, MYL11, MYL2, MYLK2, MYO18B, MYO9A, MYO9B, MYOD1, MYOG, MYOM1, MYOM3, MYOZ1, MYPN, MYPOP, MYSM1, MZF1, NAA16, NAA25, NAA80, NACC1, NAGLU, NALF1, NAPG, NARS2, NAT9, NATD1, NBAS, NBPF20, NCDN, NCKIPSD, NCLN, NCOA7, NCOR2, NCR1, NDNF, NDOR1, NDRG2, NDRG4, NDUFA10, NDUFA3, NDUFAF5, NDUFB7, NDUFC2, NDUFS7, NDUFV1, NEB, NECAB1, NEDD9, NEK7, NELFE, NEO1, NEURL1, NEURL2, NFATC2IP, NFATC3, NFIC, NFIL3, NFKBIB, NFKBIL1, NFKBIZ, NFS1, NHERF2, NHLH1, NIPSNAP1, NISCH, NKIRAS2, NLRP2, NMB, NMD3, NME3, NMNAT1, NMRAL1, NMRK2, NNT, NOA1, NOAZFP, NOC2L, NOC4L, NOL11, NOL12, NOP14, NOS1, NOTCH4, NOXA1, NPIPA1, NPY2R, NR1D1, NR3C1, NRAP, NRBP1, NREP, NRF1, NRSN2, NSMAF, NSMF, NUBP2, NUCB1, NUDT14, NUFIP2, NUP107, NUP153, NUP205, NUP35, NUP43, NUP54, NUP58, NUP62, NUPR1, NUTM2D, NXPE3, NXPH4, NXT1, OAT, OBSCN, OCA2, OGFOD2, OLFM4, OLFML3, OMA1, OPA3, OPRK1, OR2C3, OR4F17, ORAI1, ORMDL3, OSBPL11, OSR1, OTUD4, OXLD1, PA2G4, PABPC4L, PACC1, PACS1, PACS2, PAFAH1B1, PAFAH1B2, PALM2AKAP2, PALS2, PAM16, PANK1, PANK3, PARD6B, PARG, PARP10, PARP3, PARP6, PATJ, PAX1, PAXX, PBLD, PBX2, PC, PCBD2, PCBP3, PCDH18, PCDH7, PCDHB6, PCDHGA11, PCED1A, PCID2, PCIF1, PCMT1, PCMTD1, PCNP, PCNX3, PCYT2, PDCL3, PDE4B, PDE7A, PDE8B, PDF, PDGFD, PDHX, PDIA6, PDIK1L, PDK1, PDLIM2, PDP1, PDRG1, PDS5B, PDZD2, PDZRN4, PEBP4, PEDS1, PELP1, PEMT, PER1, PERM1, PERP, PET100, PEX10, PEX11B, PEX12, PEX16, PEX26, PFKFB3, PFKFB4, PGAP3, PGGHG, PGGT1B, PGLS, PHACTR4, PHC3, PHF1, PHF14, PHF20, PHF23, PHLPP2, PHOSPHO2, PHPT1, PHYHIP, PIAS1, PIAS2, PIAS3, PIDD1, PIEZO1, PIGN, PIGO, PIGQ, PIGS, PIK3C3, PIK3IP1, PIK3R1, PIK3R2, PIK3R4, PILRB, PIN1, PITPNB, PKD1, PKD2, PKP2, PLA2G4A, PLA2G6, PLAAT1, PLBD2, PLCB3, PLCXD2, PLEKHA1, PLEKHA3, PLEKHF1, PLEKHF2, PLEKHG5, PLEKHM2, PLIN3, PLIN4, PLIN5, PLPBP, PLPP1, PLPPR2, PLSCR3, PMAIP1, PMEPA1, PMS1, PNKP, PNPLA2, PNPLA6, PNRC2, POLA2, POLD4, POLE3, POLG, POLI, POLK, POLQ, POLR1B, POLR1G, POLR2E, POLR2J, POLR2L, POLRMT, POMC, POMK, POP1, POP5, PPARD, PPARGC1A, PPAT, PPBP, PPDPF, PPEF2, PPIL2, PPIL6, PPM1B, PPM1D, PPM1G, PPP1CB, PPP1CC, PPP1R10, PPP1R12C, PPP1R15B, PPP1R16B, PPP1R1C, PPP1R27, PPP1R37, PPP1R3A, PPP1R3C, PPP1R3G, PPP2CA, PPP2R2C, PPP2R5A, PPP3CA, PPP3CC, PPP4R1, PPP4R2, PPP6R1, PPP6R2, PPP6R3, PPWD1, PRAG1, PRCP, PRDM5, PRDX3, PRELID2, PREX1, PRICKLE1, PRKAA1, PRKAB2, PRKACB, PRKCSH, PRKG1, PRKRIP1, PROK1, PRPF18, PRPF31, PRR12, PRR14, PRR22, PRRC2A, PRRG4, PRRT4, PRUNE1, PRX, PSAT1, PSKH1, PSMC4, PSMC6, PSMD2, PSMD8, PSMD9, PSRC1, PSTPIP2, PTAR1, PTBP1, PTCD3, PTGDS, PTGER4, PTGES2, PTH1R, PTK2, PTMA, PTOV1, PTP4A3, PTPN18, PTPRS, PTRH1, PUM2, PUS1, PWWP2A, PWWP3A, PXMP4, PXYLP1, PYGO1, QKI, QPCTL, QPRT, QTRT1, QTRT2, R3HCC1, RAB10, RAB11B, RAB11FIP4, RAB14, RAB24, RAB8B, RABEP2, RABGAP1, RABGAP1L, RABGGTA, RABIF, RABL6, RAI1, RALGAPB, RALGPS2, RANBP17, RANBP3, RAP1A, RAP1B, RAPGEF1, RAPGEF6, RAPSN, RARS1, RASA2, RASA3, RASGEF1A, RASSF1, RASSF4, RASSF7, RAVER1, RBBP4, RBCK1, RBFA, RBFOX1, RBM12, RBM12B, RBM14, RBM14-RBM4, RBM15, RBM23, RBM24, RBM27, RBM39, RBM42, RBM43, RBM48, RBM7, RBMXL1, RBPJ, RC3H1, RC3H2, RDH13, RECQL5, REEP3, REEP6, RELL1, REPIN1, REPS1, REST, RET, RETN, REX1BD, REXO1, REXO2, RFLNA, RFWD3, RFX1, RFX3, RGL2, RGPD5, RGS18, RGS20, RGS3, RGS7BP, RHBDD2, RHOT2, RHPN1, RIC8B, RICTOR, RIMBP3C, RIMS4, RING1, RINL, RIPOR2, RIT1, RLN1, RMDN3, RMI1, RMP64, RNF111, RNF115, RNF125, RNF126, RNF138, RNF157, RNF167, RNF170, RNF180, RNF19A, RNF2, RNF220, RNF24, RNF25, RNF38, RNF44, RNF6, RNH1, RNPEPL1, ROGDI, ROPN1L, RPAIN, RPH3A, RPL22L1, RPL23A, RPL37, RPL37A, RPL3L, RPL7L1, RPS19BP1, RPS6KA5, RPS6KB1, RPS6KL1, RPUSD1, RPUSD3, RRP9, RSBN1, RSPH3, RSPO3, RSRC1, RTN4, RTTN, RUFY2, RXRB, RYR1, RYR3, S100A10, S100PBP, SACM1L, SAMD1, SAMD10, SAMD11, SAMD3, SAMD4B, SAMD5, SAMHD1, SAP18, SAR1B, SARS2, SART1, SBF1, SCAF1, SCAI, SCAMP3, SCAMP4, SCLT1, SCN11A, SCN4A, SCNN1D, SCO1, SCRIB, SCUBE1, SCYL1, SCYL3, SDCCAG8, SDE2, SDHAF1, SDR39U1, SEC11A, SEC23A, SEC24D, SEC31A, SEL1L2, SEL1L3, SELE, SELENOO, SEMA3B, SEMA3G, SEMA4D, SENP1, SENP2, SENP5, SERF1A, SERPINA3, SERPINB10, SERPINB9, SERPINI1, SERTAD1, SERTAD3, SETBP1, SETD1A, SEZ6L2, SF3A1, SF3A2, SF3B2, SFMBT1, SFRP1, SFRP4, SFSWAP, SFT2D2, SGCB, SGCZ, SGPL1, SGSM2, SGTA, SH2B1, SH3GL1, SH3PXD2A, SH3RF2, SHANK3, SHC2, SHFL, SHISA2, SHISA7, SHOC2, SHQ1, SIAE, SIAH1, SIGLEC10, SIGLEC5, SIM1, SIM2, SIPA1, SIRT2, SIRT5, SIX4, SKAP1, SKI, SKIC2, SKIL, SLC10A7, SLC11A2, SLC14A1, SLC15A5, SLC16A1, SLC16A12, SLC16A4, SLC20A1, SLC22A17, SLC22A25, SLC23A3, SLC25A11, SLC25A16, SLC25A23, SLC25A28, SLC25A30, SLC25A42, SLC25A45, SLC25A48, SLC27A4, SLC29A2, SLC2A4RG, SLC2A5, SLC35A3, SLC35A4, SLC35B3, SLC35D1, SLC35E2B, SLC38A10, SLC38A2, SLC38A3, SLC38A9, SLC39A11, SLC39A6, SLC39A9, SLC44A1, SLC44A2, SLC45A1, SLC47A1, SLC4A2, SLC4A7, SLC50A1, SLC5A6, SLC75A1, SLC7A1, SLC7A10, SLC9B1, SLCO1C1, SLN, SLX9, SMAD2, SMAD5, SMARCA4, SMARCA5, SMARCD3, SMCO1, SMG1, SMIM13, SMNDC1, SMPD4, SMPDL3A, SMTNL1, SMU1, SMURF2, SMYD1, SNAI1, SNAI2, SNAP23, SND1, SNF8, SNPH, SNRNP40, SNRPD3, SNX13, SNX16, SNX22, SNX4, SNX7, SOCS6, SOS1, SOX9, SP3, SP7, SPART, SPAST, SPATA25, SPATA6, SPEG, SPHK2, SPINT1, SPMIP8, SPOCK2, SPPL2B, SPRYD3, SPSB1, SPSB3, SPX, SQLE, SRBD1, SRD5A2, SRSF3, SRSF6, SRSF7, SSBP2, SSR1, SSTR3, SSUH2, ST3GAL5, ST3GAL6, ST6GAL2, ST6GALNAC3, ST8SIA5, STAC, STAC3, STAG1, STAM, STAP1, STARD7, STK11, STK25, STK38L, STRIT1, STRN4, SUCLG1, SUCO, SUGP1, SULT1A1, SULT1A3, SULT1B1, SUPT20H, SUPT7L, SURF2, SURF6, SUSD3, SUV39H2, SV2A, SVIL, SYMPK, SYNGAP1, SYNJ1, SYNPO2L, SYPL2, TAB1, TADA1, TAF10, TAF1C, TAF5L, TAF6, TAFA5, TANGO6, TAOK2, TAPBPL, TAPT1, TARS2, TBC1D17, TBC1D19, TBC1D23, TBC1D24, TBC1D3, TBC1D3G, TBC1D9, TBCCD1, TBL1XR1, TBL3, TBX1, TBX18, TCAP, TCEA1, TCF12, TCF20, TCF23, TCF3, TCIRG1, TCOF1, TCTA, TCTN2, TDG, TDRD3, TDRD7, TEAD4, TECR, TECRL, TEKTIP1, TELO2, TENT2, TENT4A, TENT4B, TENT5C, TEPSIN, TES, TESK1, TEX14, TEX2, TEX26, TFCP2L1, TFPT, TGFBR1, THADA, THAP1, THAP4, THAP8, THBS4, THEM4, THEM6, THEMIS2, THRA, THSD1, THTPA, TICAM1, TIMM29, TIMM44, TIMP2, TIMP4, TINAGL1, TIPARP, TJAP1, TLCD2, TLCD3A, TLCD4, TLE1, TLE2, TLE5, TLK2, TLL1, TLR10, TMED10, TMED2, TMEM120B, TMEM129, TMEM139, TMEM143, TMEM150B, TMEM170A, TMEM178A, TMEM222, TMEM229B, TMEM245, TMEM259, TMEM37, TMEM87A, TMEM97, TMIGD2, TMOD2, TMOD4, TMUB2, TNFRSF10D, TNFRSF21, TNFRSF25, TNFRSF4, TNKS, TNNC1, TNNC2, TNNI1, TNNI2, TNNT1, TNNT3, TNPO1, TNRC18, TOB1, TOGARAM2, TOMM40, TONSL, TOP2A, TP53BP2, TP53I13, TP53I3, TP53RK, TPCN1, TPST2, TRABD, TRAF3IP3, TRAF6, TRAK1, TRAPPC1, TRAPPC11, TRAPPC12, TRDN, TRIM13, TRIM23, TRIM3, TRIM33, TRIM35, TRIM36, TRIM41, TRIM45, TRIM54, TRIM55, TRIM56, TRIM72, TRIM8, TRIOBP, TRIP6, TRIQK, TRIR, TRMT1L, TRMT2A, TRMT44, TRMT5, TRMT61A, TRMT61B, TRPC4, TRPM6, TSLIG2, TSLIG3C, TSN, TSNARE1, TSPAN12, TSPAN18, TSPAN2, TSPO, TSPYL5, TSR1, TSTD2, TTC14, TTC39B, TTC4, TTLL4, TTN, TTPAL, TUBA8, TUBB4A, TUBG2, TUBGCP3, TUBGCP6, TUFM, TWIST1, TWSG1, TXLNA, TXNL4B, TXNRD1, TXNRD2, TYK2, TYSND1, U2AF1L4, U2AF2, UAP1, UBA7, UBALD1, UBALD2, UBAP2, UBASH3A, UBASH3B, UBE2G2, UBE2QL1, UBN2, UBR1, UBR7, UBTD1, UBTD2, UBXN7, UCKL1, UCP3, UGDH, ULK1, ULK3, ULK4, UNC119, UNC45B, UNC5B, UNC79, UNK, UNKL, UPK3BL1, URB2, USF2, USP13, USP19, USP20, USP21, USP24, USP3, USP37, USP38, USP6NL, USPL1, UTP11, UTP18, UTP23, UTP4, UXS1, VAC14, VAMP2, VAV3, VAX2, VCPIP1, VEPH1, VEZF1, VGLL2, VHL, VIT, VMAC, VPS13B, VPS16, VPS26C, VPS37B, VPS4A, VPS50, VPS9D1, VRK1, VSTM1, VSTM2L, WASHC1, WASL, WDR24, WDR3, WDR33, WDR36, WDR43, WDR47, WDR49, WDR55, WDR6, WDR7, WDR76, WDR81, WDR82, WDR89, WIPI2, WIZ, WNT16, WNT2B, WSB1, WSCD1, WWC1, WWTR1, XIRP1, XIRP2, XKR4, XKR6, XRN1, YAF2, YDJC, YJEFN3, YJU2, YJU2B, YPEL3, YRDC, YTHDC2, YTHDF3, YY1AP1, ZBED3, ZBED5, ZBTB11, ZBTB17, ZBTB21, ZBTB43, ZBTB44, ZBTB47, ZBTB7A, ZC3H12C, ZC3H3, ZC3H7B, ZCCHC3, ZCCHC7, ZCWPW1, ZDHHC17, ZDHHC8, ZFAND1, ZFAND4, ZFAT, ZFP30, ZFP36L1, ZFP36L2, ZFPM2, ZGPAT, ZIC1, ZIK1, ZKSCAN3, ZKSCAN4, ZKSCAN8, ZMAT5, ZMIZ2, ZMYM2, ZNF100, ZNF112, ZNF124, ZNF134, ZNF14, ZNF140, ZNF146, ZNF148, ZNF180, ZNF184, ZNF189, ZNF195, ZNF200, ZNF225, ZNF229, ZNF230, ZNF232, ZNF233, ZNF234, ZNF236, ZNF239, ZNF248, ZNF250, ZNF254, ZNF256, ZNF264, ZNF267, ZNF284, ZNF285, ZNF292, ZNF296, ZNF304, ZNF322, ZNF335, ZNF362, ZNF385A, ZNF394, ZNF398, ZNF407, ZNF410, ZNF414, ZNF416, ZNF420, ZNF428, ZNF430, ZNF436, ZNF444, ZNF446, ZNF45, ZNF451, ZNF460, ZNF461, ZNF468, ZNF469, ZNF484, ZNF490, ZNF501, ZNF512B, ZNF513, ZNF514, ZNF525, ZNF532, ZNF543, ZNF544, ZNF549, ZNF561, ZNF562, ZNF564, ZNF568, ZNF572, ZNF575, ZNF579, ZNF580, ZNF583, ZNF595, ZNF598, ZNF607, ZNF615, ZNF623, ZNF627, ZNF628, ZNF639, ZNF649, ZNF676, ZNF681, ZNF687, ZNF692, ZNF736, ZNF740, ZNF761, ZNF778, ZNF783, ZNF785, ZNF787, ZNF79, ZNF790, ZNF799, ZNF805, ZNF813, ZNF823, ZNF839, ZNF84, ZNF852, ZNF865, ZNF888, ZNF891, ZNF91, ZNF98, ZSWIM1, ZSWIM3, ZUP1
